Paper: PMC9192684
Source: Rummagene, which extracts columns of genes from supplementary tables. Genes are given as human symbols even where the study used another organism, and not in the table's order.

Column: 41598_2022_13964_MOESM3_ESM.xlsx-161016_ProteinGroups-name
Caption: Supplementary Information 3
Genes (1861): A1BG, AACS, AARS1, AASS, ABAT, ABHD10, ABHD11, ABHD14B, ABHD5, ABI1, ABLIM1, ACAA1, ACAA2, ACACA, ACACB, ACAD10, ACAD8, ACADM, ACADS, ACADSB, ACADVL, ACAT1, ACAT2, ACBD7, ACLY, ACO2, ACOT9, ACOX1, ACOX3, ACSF2, ACSL1, ACSL4, ACSS1, ACSS2, ACSS3, ACTA2, ACTB, ACTC1, ACTG1, ACTN1, ACTN4, ACTR10, ACTR1A, ACTR1B, ACTR2, ACTR3, ACY1, ADAM10, ADAMTSL4, ADD1, ADD2, ADD3, ADH5, ADHFE1, ADI1, ADIRF, ADK, ADRM1, ADSL, ADSS2, AEBP1, AFM, AGPAT1, AGPAT2, AGPS, AGRN, AHCY, AHNAK, AHNAK2, AHSA1, AHSG, AHSP, AIFM1, AIFM2, AIMP1, AIMP2, AK1, AK2, AK3, AKAP12, AKR1A1, AKR1B1, AKR1C4, AKR7A2, AKT1S1, AKT2, ALAD, ALB, ALDH16A1, ALDH18A1, ALDH1A1, ALDH1L1, ALDH1L2, ALDH2, ALDH3A2, ALDH4A1, ALDH5A1, ALDH6A1, ALDH7A1, ALDOA, ALDOC, ALYREF, AMDHD2, ANKFY1, ANO10, ANO6, ANP32A, ANP32E, ANPEP, ANXA2, ANXA3, ANXA4, ANXA5, ANXA6, ANXA7, ANXA8L1, AOC2, AOC3, AOX1, AP1B1, AP1G1, AP2A1, AP2A2, AP2B1, AP2M1, AP2S1, AP3D1, APBB1IP, APCS, APEH, APEX1, APMAP, APOA2, APOA4, APOB, APOC2, APOC3, APOC4, APOF, APOM, APOOL, APPL1, ARB2A, ARCN1, ARF3, ARF4, ARF6, ARHGAP1, ARHGAP17, ARHGEF2, ARL1, ARL6IP1, ARL6IP5, ARL8B, ARMC10, ARMC5, ARPC1A, ARPC1B, ARPC2, ARPC3, ARPC4, ARPC5, ARPC5L, ARSB, ARVCF, ASL, ASNS, ASPH, ASPN, ASPSCR1, ASRGL1, ASS1, ATAD3A, ATE1, ATG7, ATIC, ATL3, ATOX1, ATP1A1, ATP2A2, ATP2B4, ATP5F1A, ATP5F1C, ATP5F1D, ATP5MF, ATP5MK, ATP5PB, ATP5PD, ATP5PF, ATP5PO, ATP6V0D1, ATP6V1A, ATP6V1B2, ATP6V1C1, ATP6V1E1, ATP6V1G1, ATP6V1H, AZGP1, AZU1, B2M, B3GLCT, BAG3, BANF1, BASP1, BCAM, BCAP31, BCAT2, BCKDHA, BCKDHB, BCL2L13, BDH1, BGN, BICD2, BID, BIN1, BLMH, BLOC1S2, BLVRA, BLVRB, BPHL, BPNT1, BSG, BTF3, BZW1, C1QA, C1QB, C1QBP, C1QC, C1R, C2, C3, C4A, C5, C6, C7, C8A, C8B, C8G, CA4, CAB39, CACNA2D1, CACYBP, CAD, CALD1, CALM2, CALU, CAMK2D, CAMP, CAND1, CANX, CAP1, CAPG, CAPN1, CAPN2, CAPN5, CAPNS1, CAPZA1, CAPZA2, CAPZB, CARHSP1, CASP8, CAST, CAT, CAV1, CAV2, CAVIN1, CAVIN2, CAVIN3, CBR1, CBR3, CBR4, CBX3, CCAR2, CCT2, CCT3, CCT5, CCT6A, CCT7, CCT8, CD109, CD200, CD209, CD276, CD2AP, CD300LG, CD34, CD36, CD44, CD46, CD58, CD59, CD5L, CD63, CD81, CD9, CD99, CDC37, CDC42, CDC42EP4, CDH13, CDIPT, CDKN1C, CDS2, CEMIP2, CFB, CFD, CFL1, CFL2, CHCHD3, CHMP2A, CHMP4B, CIAPIN1, CIRBP, CISD1, CKAP4, CKB, CKM, CKMT1A, CLCC1, CLDN5, CLIC1, CLIC2, CLIC4, CLINT1, CLTA, CLTB, CLTC, CMAS, CMTM3, CNDP2, CNIH4, CNN1, CNN2, CNN3, CNOT12, CNP, CNPY2, CNPY4, CNRIP1, CNTN1, COASY, COL12A1, COL14A1, COL15A1, COL18A1, COL1A1, COL1A2, COL4A1, COL4A2, COL5A1, COL5A3, COL6A1, COL6A2, COL6A3, COL6A5, COL6A6, COLGALT1, COLQ, COMT, COPA, COPB1, COPB2, COPE, COPG1, COPG2, COPS2, COPS3, COPS4, COPS5, COPS7A, COPS8, COPZ1, CORO1A, CORO1B, CORO1C, COTL1, COX4I1, COX5A, COX5B, COX6A1, COX7A2L, COXFA4, CP, CPB2, CPNE1, CPNE3, CPOX, CPSF7, CPXM1, CRAT, CRK, CRKL, CROT, CRP, CRYAB, CRYBG1, CRYL1, CRYZ, CS, CSAD, CSE1L, CSPG4, CSRP1, CSRP2, CSTB, CTBP1, CTNNA2, CTNNB1, CTNND1, CTSA, CTSB, CTSC, CTSD, CTSH, CTSZ, CTTN, CUL2, CUL3, CUL4A, CUTA, CYB5A, CYB5B, CYB5R1, CYB5R3, CYBB, CYBRD1, CYC1, CYCS, CYFIP1, CYGB, CYP27A1, CYP2B6, CYRIA, CYRIB, CZIB, DAD1, DBI, DBN1, DBNL, DBT, DCN, DCPH1, DCPS, DCTN1, DCTN2, DCTN5, DDAH2, DDHD2, DDRGK1, DDT, DDX1, DDX17, DDX19B, DDX31, DDX39B, DDX3X, DECR1, DECR2, DERA, DES, DHRS1, DHRS7, DHX9, DLAT, DLD, DLST, DMTN, DNAJA1, DNAJA2, DNAJB1, DNAJB11, DNAJC5, DNM1, DNM1L, DNM2, DNPEP, DOCK1, DOCK11, DPP3, DPP7, DPT, DPY30, DPYD, DPYSL2, DPYSL3, DR1, DSTN, DYNC1H1, DYNC1LI2, DYNLL1, DYNLRB1, DYNLT3, EBP, ECH1, ECHDC1, ECHDC2, ECHS1, ECI1, ECI2, ECM1, ECPAS, EEA1, EEF1A1, EEF1B2, EEF1E1, EEF2, EEPD1, EFEMP1, EFEMP2, EFHD2, EFR3A, EFTUD2, EHD1, EHD2, EHD4, EHHADH, EIF1, EIF1AX, EIF2AK2, EIF2S1, EIF2S2, EIF2S3, EIF3A, EIF3B, EIF3CL, EIF3E, EIF3F, EIF3H, EIF3I, EIF3J, EIF4A1, EIF4A2, EIF4A3, EIF4B, EIF4EBP1, EIF4G1, EIF4H, EIF5, EIF5A, EIF6, ELAVL1, ELOB, ELOC, ELOVL6, ELP1, EMC1, EMD, EMILIN1, EMILIN2, EML2, ENDOD1, ENOPH1, ENPP1, ENSA, ENY2, EPB41, EPB41L2, EPB42, EPHX1, EPHX2, EPM2AIP1, EPN1, EPPK1, EPRS1, ERAP1, ERGIC1, ERH, ERLIN2, ERO1A, ERP29, ERP44, ESAM, ESD, ESYT1, ESYT2, ETF1, ETFA, ETHE1, EXOC6B, EZR, F11R, F13A1, F13B, F5, F8, F9, FABP3, FABP5, FAF2, FAM114A1, FAM114A2, FAM120A, FAM180B, FARP1, FARSA, FASN, FBLN2, FBN1, FBP1, FCGRT, FCSK, FDX1, FERMT2, FERMT3, FETUB, FGA, FGB, FGG, FGL2, FH, FHIT, FHL1, FIS1, FITM2, FKBP10, FKBP11, FKBP1A, FKBP3, FKBP7, FKBP8, FKBP9, FLII, FLNA, FLNB, FLNC, FLOT1, FLOT2, FMNL2, FMOD, FMR1, FN1, FNTA, FSCN1, FSTL1, FTH1, FTL, FUBP1, FUNDC2, FUS, G2E3, G6PD, GAA, GALK1, GALM, GANAB, GAPDH, GARS1, GART, GATD3, GBE1, GC, GCAT, GCLC, GCLM, GCN1, GDA, GDI1, GET3, GFPT1, GLB1, GLG1, GLIPR2, GLO1, GLOD4, GLRX, GLRX3, GLTP, GLUD1, GLUL, GLYAT, GMFB, GMFG, GMPPA, GMPR2, GMPS, GNA11, GNA13, GNA14, GNAI1, GNAI2, GNAI3, GNAQ, GNAS, GNB1, GNB2, GNB4, GNG12, GNG2, GNG5, GNL1, GOLT1B, GOT1, GOT2, GP1BA, GPAM, GPC6, GPD2, GPI, GPNMB, GPR55, GPS1, GPX1, GPX3, GPX4, GPX8, GRHPR, GRN, GRPEL1, GSN, GSPT1, GSR, GSTA1, GSTA4, GSTK1, GSTM1, GSTM3, GSTO1, GSTT1, GSTT2, GSTZ1, GUK1, GUSB, GYG1, GYPA, GYPB, GYS1, H1-10, H1-4, H2AC18, H2AC21, H2AZ2, H2BC11, H2BC18, H2BC8, H3-3A, H3C6, HACL2, HADH, HADHA, HADHB, HAGH, HARS1, HBE1, HBQ1, HDDC3, HDGF, HDGFL3, HDHD2, HDLBP, HEBP1, HEXB, HEXD, HGFAC, HIBADH, HIBCH, HINT2, HIP1, HK1, HM13, HMBS, HMGB1, HMGB2, HMGCL, HMGN4, HMOX1, HNRNPA0, HNRNPA1, HNRNPA2B1, HNRNPA3, HNRNPAB, HNRNPC, HNRNPD, HNRNPDL, HNRNPF, HNRNPH1, HNRNPH3, HNRNPK, HNRNPL, HNRNPM, HNRNPR, HNRNPU, HNRNPUL2, HOOK3, HP1BP3, HPRT1, HRAS, HRG, HS1BP3, HSBP1, HSD17B10, HSD17B12, HSD17B4, HSD17B7, HSDL1, HSDL2, HSP90AA1, HSP90AB1, HSP90B1, HSPA12A, HSPA12B, HSPA2, HSPA4, HSPA5, HSPA6, HSPA8, HSPA9, HSPB1, HSPD1, HSPE1, HSPG2, HUWE1, HYOU1, IAH1, IARS2, IDH1, IDH2, IDH3A, IDH3B, IFIT5, IFITM3, IGBP1, IGFALS, IGSF8, IL6ST, ILF2, ILK, IMMT, IMPA1, IMPA2, INPP1, IPO5, IPO7, IPO9, IQGAP1, IQGAP2, ISG15, ISOC1, ISYNA1, ITGA1, ITGA5, ITGA6, ITGA7, ITGAV, ITGB2, ITGB3, ITGB5, ITIH1, ITIH2, ITIH3, ITIH4, ITM2B, JAGN1, JCHAIN, JUP, KANK2, KARS1, KATNAL2, KBTBD11, KCTD12, KGD4, KHDRBS1, KHSRP, KIF12, KIF5B, KLC1, KLKB1, KNG1, KPNA3, KPNA4, KPNA6, KPNB1, KRT18, KTN1, L3HYPDH, LACTB2, LAMA3, LAMA4, LAMA5, LAMB1, LAMB2, LAMC1, LAMP1, LAMTOR1, LAMTOR3, LANCL1, LANCL2, LAP3, LARS1, LASP1, LBP, LCN2, LCP1, LDAH, LDHA, LDHB, LGALS1, LGALS3, LGALS3BP, LGALS9, LGMN, LHPP, LIMS1, LIMS2, LIPA, LIPE, LMAN1, LMAN2, LMCD1, LMF2, LMNA, LMNB1, LMNB2, LNPEP, LONP1, LPL, LPP, LRP1, LRPAP1, LRPPRC, LRRC59, LRRFIP1, LSM2, LSM5, LSM7, LSM8, LSP1, LSS, LTA4H, LTF, LUC7L3, LUM, LXN, LYPLA1, LYPLA2, LZIC, M6PR, MACF1, MACROD1, MACROH2A1, MAL2, MANF, MAOA, MAP1B, MAP1LC3B, MAP2K1, MAP4, MAPK1, MAPK14, MAPK3, MAPK9, MAPRE1, MAPRE2, MARCKS, MARCKSL1, MAT2A, MATR3, MBL2, MCAM, MCCC1, MCCC2, MCFD2, MDH1, MDH2, ME1, ME2, MEAK7, MECP2, MFAP2, MFAP4, MFGE8, MGLL, MGST1, MGST2, MGST3, MICOS13, MID1IP1, MIF, MIMS2, MLEC, MMP2, MMRN2, MMS19, MOB1B, MOGS, MPC2, MPDU1, MPP1, MPST, MRAS, MRC1, MRC2, MRGPRF, MRPL49, MRPS28, MSN, MSRA, MSRB3, MT-ATP6, MT-ATP8, MT-CO2, MT-CO3, MT-ND1, MT-ND4, MT-ND5, MT1E, MTARC2, MTCH2, MTHFD1, MTPN, MTX2, MUSTN1, MVD, MVP, MX1, MYADM, MYBBP1A, MYDGF, MYH10, MYH11, MYH14, MYH9, MYL12B, MYL3, MYL6, MYL9, MYLK, MYO1B, MYO1C, MYO1D, MYOF, NACA, NAMPT, NANS, NAP1L4, NARS1, NAXD, NCALD, NCKAP1, NCLN, NDRG1, NDRG2, NDUFA10, NDUFA11, NDUFA12, NDUFA13, NDUFA2, NDUFA5, NDUFA7, NDUFA8, NDUFA9, NDUFB10, NDUFB11, NDUFB3, NDUFB4, NDUFB6, NDUFB9, NDUFC2, NDUFS1, NDUFS2, NDUFS4, NDUFS5, NDUFS6, NDUFS8, NDUFV2, NDUFV3, NES, NFS1, NHERF2, NHLRC2, NIBAN1, NIBAN2, NID1, NID2, NIF3L1, NIPSNAP1, NIPSNAP2, NIPSNAP3A, NIT2, NLRX1, NME1, NME2, NME3, NMRAL1, NMT1, NNT, NONO, NPC1, NPC2, NPEPPS, NPLOC4, NPTN, NQO1, NQO2, NRBP1, NRP1, NSDHL, NSF, NSFL1C, NT5C2, NUCB2, NUCKS1, NUCLEOLIN, NUDC, NUDT14, NUDT2, NUDT3, NUMA1, NUP155, NUTF2, OCIAD1, OCIAD2, OGDH, OLA1, OLFML1, OPA1, OPTN, ORM1, OSBP, OSBPL8, OSBPL9, OSTF1, OTUB1, OVCA2, OXCT1, P3H3, P4HB, PA2G4, PAAF1, PABPC1, PACSIN2, PAFAH1B1, PAFAH1B2, PAFAH1B3, PAICS, PAK2, PALLD, PALM, PALM2AKAP2, PARK7, PARP1, PARVA, PBXIP1, PC, PCBP2, PCCA, PCCB, PCID2, PCK1, PCK2, PCLO, PCMT1, PCNA, PCOLCE, PCYOX1, PDAP1, PDCD5, PDCD6, PDCD6IP, PDE2A, PDGFRB, PDHA1, PDHB, PDIA3, PDIA4, PDIA6, PDLIM1, PDLIM5, PDXDC1, PDXK, PEA15, PEBP1, PEF1, PEPD, PEX14, PFAS, PFDN2, PFDN5, PFDN6, PFKL, PFKP, PFN2, PGAM1, PGD, PGK1, PGLS, PGLYRP1, PGLYRP2, PGM1, PGM2, PGM3, PGM5, PGP, PGRMC2, PHB1, PHB2, PHPT1, PI16, PICALM, PIK3R1, PIP4K2A, PIR, PITHD1, PITPNA, PKLR, PKM, PLBD1, PLCD1, PLEC, PLEK, PLEKHO2, PLG, PLGRKT, PLIN1, PLIN2, PLIN3, PLIN4, PLOD3, PLP2, PLPBP, PLS3, PLSCR3, PLTP, PLVAP, PLXNA4, PLXNB2, PMM2, PMPCA, PODN, POFUT1, POLR2H, PON1, PON2, PON3, POR, POSTN, PPA1, PPIA, PPIB, PPID, PPL, PPM1A, PPM1F, PPOX, PPP1CA, PPP1CB, PPP1R12A, PPP1R14A, PPP1R1B, PPP1R21, PPP1R7, PPP2CA, PPP2R2A, PPP2R5A, PPP2R5D, PPP3CA, PRAF2, PRDX1, PRDX2, PRDX3, PRDX5, PRDX6, PRELP, PRG4, PRKACA, PRKACB, PRKAR1A, PRKAR2A, PRKCSH, PRNP, PROC, PROCR, PROS1, PRPF19, PRPF8, PRPS1, PRPS1L1, PRPSAP1, PRUNE1, PRXL2A, PSMA1, PSMA2, PSMA3, PSMA4, PSMA5, PSMA6, PSMA7, PSMB2, PSMB3, PSMB4, PSMB5, PSMB6, PSMB7, PSMC1, PSMC2, PSMC3, PSMC4, PSMC5, PSMC6, PSMD1, PSMD11, PSMD12, PSMD13, PSMD14, PSMD2, PSMD3, PSMD7, PSMD9, PSME1, PSME2, PSMF1, PSMG2, PSPC1, PSPH, PTBP1, PTER, PTGDS, PTGES, PTGES3, PTGIS, PTGR1, PTGR2, PTPA, PTPN11, PTPN18, PTPN6, PTRHD1, PUF60, PURA, PURB, PXDN, PXN, PYCR3, PYGL, QARS1, QDPR, QKI, QPRT, QSOX1, RAB10, RAB11B, RAB14, RAB1A, RAB21, RAB2A, RAB35, RAB3B, RAB5A, RAB5B, RAB5C, RAB6A, RAB7A, RAB8A, RACK1, RAD23A, RAD23B, RALA, RALB, RAN, RANBP1, RANBP3, RAP1A, RAP1B, RAP1GDS1, RAP2B, RARS1, RASIP1, RBBP4, RBM12B, RBM25, RBM3, RBM4, RBMX, RCN1, RCN2, RCN3, RCSD1, RDX, REEP5, RENBP, RETSAT, RFC1, RFNG, RGCC, RGL1, RGMA, RHAG, RHOA, RHOC, RHOG, RICTOR, RIDA, RNASE4, RNASET2, RNF123, RNH1, RNPEP, RO60, RPE, RPL10A, RPL11, RPL13, RPL13A, RPL17, RPL18, RPL18A, RPL19, RPL21, RPL22, RPL23, RPL23A, RPL24, RPL26, RPL27, RPL27A, RPL3, RPL30, RPL35, RPL35A, RPL38, RPL4, RPL5, RPL6, RPL7, RPL7A, RPL8, RPL9, RPLP0, RPLP1, RPLP2, RPN1, RPN2, RPRD1B, RPS10, RPS11, RPS12, RPS13, RPS14, RPS15, RPS15A, RPS16, RPS17, RPS18, RPS19, RPS20, RPS21, RPS24, RPS26, RPS27, RPS27A, RPS28, RPS3, RPS3A, RPS4Y1, RPS5, RPS6, RPS7, RPS8, RPS9, RPSA, RRAGD, RRAS, RRAS2, RRBP1, RSU1, RTCA, RTCB, RTN1, RTN3, RTN4, RTRAF, RUVBL1, S100A1, S100A10, S100A11, S100A12, S100A13, S100A14, S100A16, S100A2, S100A4, S100A8, S100B, S100G, SAA4, SAE1, SAFB, SAMHD1, SAR1A, SAR1B, SARS1, SBDS, SCARA5, SCARB2, SCD, SCFD1, SCFD2, SCIN, SCN2A, SCRN1, SDCBP, SDHA, SDHAF2, SDHB, SDHC, SDR39U1, SEC13, SEC22B, SEC23A, SEC24C, SEC31A, SEC61B, SEC61G, SELENBP1, SELENOF, SELENOP, SEPHS1, SEPTIN10, SEPTIN11, SEPTIN2, SEPTIN7, SEPTIN8, SEPTIN9, SERBP1, SERPINA1, SERPINA10, SERPINA5, SERPINA6, SERPINB1, SERPINB4, SERPINB6, SERPINC1, SERPIND1, SERPINF1, SERPINF2, SERPING1, SERPINH1, SET, SF3A1, SF3B1, SF3B2, SF3B3, SFN, SFPQ, SFXN2, SFXN3, SGTA, SH3BGRL, SH3BGRL2, SH3BGRL3, SH3GL1, SH3GLB1, SH3GLB2, SHMT1, SHPK, SIRT2, SKIC2, SKIC8, SKP1, SLC16A1, SLC16A7, SLC1A5, SLC25A1, SLC25A11, SLC25A12, SLC25A13, SLC25A20, SLC25A24, SLC25A3, SLC25A4, SLC25A6, SLC29A1, SLC2A4, SLC4A1, SLC75A1, SLK, SMARCC2, SMOC1, SMS, SMUG1, SNAP23, SNCG, SND1, SNRNP200, SNRPD1, SNRPD2, SNRPD3, SNRPN, SNTB2, SNU13, SNX12, SNX18, SNX2, SNX3, SNX4, SNX5, SNX9, SOD1, SOD3, SORBS1, SORBS2, SORBS3, SORD, SPAG7, SPAG9, SPARC, SPCS2, SPR, SPTA1, SPTAN1, SPTB, SPTBN1, SQOR, SQSTM1, SRA1, SRI, SRP19, SRPRB, SRPX, SRSF1, SRSF3, SRSF4, SRSF7, SSB, SSR1, SSR4, SSRP1, ST13, STAM, STAT1, STAT5A, STAT6, STEAP4, STIP1, STK39, STMN1, STMN2, STOM, STRAP, STT3A, STX12, STX7, STXBP3, SUB1, SUCLG1, SUCLG2, SULT1A1, SULT1E1, SUN2, SUOX, SUPT16H, SURF4, SWAP70, SYNCRIP, SYNE3, SYNM, SYPL1, TAGLN, TAGLN2, TALDO1, TAPBP, TARDBP, TARS1, TATDN1, TAX1BP3, TBCA, TBCB, TBCD, TBCE, TECR, TF, TFG, TGFB1I1, TGFBI, TGM2, THBS1, THEM6, THOP1, THRAP3, THRSP, THTPA, THY1, TIMM13, TIMM50, TINAGL1, TIPRL, TJP1, TKT, TLN1, TLN2, TM9SF4, TMBIM1, TMBIM6, TMED10, TMED2, TMED7, TMED9, TMEM109, TMEM14C, TMEM205, TMEM256, TMEM43, TMOD1, TMOD2, TMOD3, TMPO, TMSB10, TMSB15A, TMX1, TMX4, TNFAIP8, TNPO1, TNPO2, TNPO3, TNS1, TNS3, TNXB, TOM1L2, TOMM22, TOMM70, TOP2B, TOR1AIP1, TP53RK, TPD52, TPD52L2, TPM1, TPM3, TPM4, TPP1, TPPP3, TPRKB, TPSB2, TPT1, TRAPPC6B, TRARG1, TRIM25, TRIM28, TRIOBP, TRIP10, TRMT112, TSC22D1, TSLIG3B, TSN, TSNAX, TSPAN14, TSPO, TTC19, TTC38, TTLL12, TTR, TUBA1A, TUBA4A, TUBB, TUBB1, TUBB2A, TUBB4B, TUBB6, TUBG2, TUFM, TWF2, TXN, TXN2, TXNDC12, TXNDC17, TXNDC5, TXNIP, TXNL1, TXNRD1, TXNRD2, U2AF1, U2AF2, UAP1L1, UBA1, UBA2, UBA3, UBA5, UBA6, UBA7, UBAC1, UBAP2L, UBE2I, UBE2K, UBE2L3, UBE2M, UBE2N, UBE4A, UBR4, UBXN1, UBXN4, UCHL3, UCHL5, UFC1, UFM1, UGDH, UGGT1, UGP2, UNC45A, UPF1, UQCR10, UQCR11, UQCRB, UQCRC2, UQCRFS1, UQCRH, URGCP, UROD, USO1, USP14, USP15, USP4, USP5, USP9X, UTRN, VAC14, VAPA, VAPB, VARS1, VASP, VAT1, VCAN, VCL, VCP, VDAC1, VDAC2, VIM, VKORC1, VKORC1L1, VPS25, VPS26A, VPS26C, VPS29, VPS35, VPS45, VPS4B, VPS51, VTN, VWA1, VWF, WARS1, WASF2, WDFY1, WDR37, WFS1, XDH, XPNPEP3, XPO1, XPO7, YBX1, YBX3, YES1, YIF1A, YKT6, YWHAB, YWHAE, YWHAG, YWHAH, YWHAQ, YWHAZ, ZC3HAV1, ZFAND2B, ZW10, ZYX

Column: 41598_2022_13964_MOESM3_ESM.xlsx-Sheet8-name
Caption: Supplementary Information 3
Genes (89): ABHD10, ACSS1, AIMP2, ANKFY1, ANO10, AZGP1, BLVRA, CAPG, CKM, CMAS, CNOT12, COPB2, COPE, COPS7A, CSAD, CSRP2, CTSC, CUL3, DNAJB11, ECH1, EFEMP2, EIF3F, EIF4A1, ELP1, EMILIN2, EPHX2, FCGRT, FSTL1, FUBP1, GALK1, GATD3, GLTP, GMPR2, GSTA1, GUK1, HADH, HDLBP, HEXB, HMOX1, HNRNPF, IMPA1, ITGAV, KLC1, KRT18, LGALS3, LGMN, LSM2, LSM5, MACROD1, MAP1LC3B, ME2, MRGPRF, MT-ATP6, MVD, MYLK, NCALD, NHERF2, NIT2, NRBP1, PAK2, PDGFRB, PLEKHO2, PPP1R14A, PRG4, PSMD9, PSPC1, PTGDS, PTPN6, RBM25, RBM4, RPL27, RPL35A, RPS14, SAA4, SDR39U1, SEPTIN10, SEPTIN11, SF3A1, SF3B2, SH3GLB2, SKP1, SULT1E1, TATDN1, TF, TMEM205, TPP1, TPT1, VCAN, WDFY1

Column: 41598_2022_13964_MOESM3_ESM.xlsx-Sheet7-name
Caption: Supplementary Information 3
Genes (81): ABHD10, ACSS1, ANKFY1, ANO10, AZGP1, BLVRA, CAPG, CMAS, CNOT12, COPB2, COPE, COPS7A, CSAD, CSRP2, CTSC, DNAJB11, EFEMP2, EIF3F, EIF4A1, ELP1, EMILIN2, EPHX2, FCGRT, FSTL1, FUBP1, GALK1, GLTP, GMPR2, GSTA1, GUK1, HDLBP, HEXB, HMOX1, HNRNPF, IMPA1, ITGAV, KLC1, KRT18, LGALS3, LGMN, LSM2, MACROD1, MAP1LC3B, ME2, MRGPRF, MT-ATP6, MVD, NCALD, NHERF2, NIT2, NRBP1, PAK2, PDGFRB, PLEKHO2, PPP1R14A, PRG4, PSMD9, PSPC1, PTGDS, PTPN6, RBM25, RBM4, RPL27, RPL35A, RPS14, SAA4, SDR39U1, SEPTIN10, SEPTIN11, SF3A1, SF3B2, SH3GLB2, SKP1, SULT1E1, TATDN1, TF, TMEM205, TPP1, TPT1, VCAN, WDFY1

Column: 41598_2022_13964_MOESM1_ESM.xls-Sheet0-Unnamed_9
Caption: LEF and examined the top pathways, networks and functional analysis related to FE (Fig. **1**)  Supplementary Information 1
Genes (18): CMAS, COPS7A, DNAJB11, EIF4A1, F13A1, GALK1, HEXB, IMPA1, KRT18, LSM2, MAP1LC3B, MT-ATP6, MVD, PPP1R14A, PSMD9, SAA2-SAA4, SF3A1, TF
